Paper: PMC11675638
Gene lists read by software from the paper's tables and supplementary files (Rummagene). Names were converted to human gene symbols, whatever the organism studied; row order is not kept.

Column: genes-15-01582.nxml-Table_1-Genes
Genes (14): BCL2 CCL2 CCL20 CXCL10 GADD45G IGF1 LAT LTA MMP3 PIK3CD PTGS2 RPRM RRM2 SERPINE1
